Paper: PMC7719282 (part 1 of 2)
Gene lists read by software from the paper's tables and supplementary files (Rummagene). Names were converted to human gene symbols, whatever the organism studied; row order is not kept.

Column: mmc17.xlsx-ehbio_gene_module-ID; mmc17.xlsx-ehbio_gene_trait_correlationP-Gene
Caption: Supplementary table 7
Genes (556): CCR7, DEFB103B, IL20, BCL2, NFATC3, TAP2, TGFBR1, CD55, IL6R, LCK, CSF1R, CCND3, KIT, CD164, ZAP70, FCGRT, EOMES, PML, HLA-DQB1, MASP2, CCL24, LILRA5, BCL10, SKI, NOS2, LTBR, PDCD2, ITGAX, IL1A, CUL9, HLA-DRB3, TNF, CLEC4E, MALT1, IRAK3, TNFAIP3, PTPN22, CD19, MS4A1, CSF2RB, CLEC4A, CCL19, CD8B, NCF4, IL18, KLRD1, PRKCD, TNFRSF17, C1QA, ILF3, TGFBR2, KLRC4, STING1, IL13, APP, STAT1, BAX, CCL13, CDH5, FADD, HLA-DRA, SLAMF1, PSMB10, BTLA, TIGIT, CASP3, CCR6, IGF2R, CD6, PLA2G2E, IL17B, LILRB4, TNFSF12, KLRC2, TFRC, ZEB1, TNFRSF13B, S100A8, IL1RN, IL17A, S1PR1, DEFB4A, LTF, FN1, IL2, IL1RAP, MAP4K1, CD3D, CXCR6, BCL6, SOCS3, DUSP4, LILRA3, PYCARD, TNFRSF14, CD70, MBP, NFATC2, CEBPB, CLU, CSF1, TLR1, AICDA, IKBKG, PLA2G2A, IL4, ATG7, NOD2, CCL11, FCAR, CAMP, CEACAM8, TGFBI, NFIL3, CXCL8, C7, MAPKAPK2, CLEC7A, ABL1, CD5, HLA-DPB1, HRAS, PPBP, CCR10, CXCL1, SELPLG, FCGR2B, PTGER4, GZMK, KIR3DL3, IL11RA, CFP, IFITM1, ELP1, HLA-DPA1, TNFSF8, IRAK2, THY1, CCR2, RTRAF, KLRF1, CCL7, C8A, IKBKB, CCL16, MBL2, GPR183, IFI35, TLR2, CD96, CFI, KIR3DL2, TNFRSF10C, MAPK1, ITGAL, CD99, IRF4, POLR1G, CD83, ETS1, XBP1, CD247, IL3, HLA-B, CD36, BST2, NFKB1, CD79B, STAT5A, JAK2, CCL5, CD46, FKBP5, PSMD7, IL36R, ENTPD1, EDNRB, TNFRSF11A, LILRB1, CFB, IL10, GBP1, KLRC1, CXCL10, MIF, MX1, PLAUR, CASP1, CD81, TNFRSF1B, CD9, IL17F, CXCL13, IL7R, DPP4, NFKBIA, HLA-C, TLR4, TNFSF15, PRDM1, PTAFR, CD209, BCL2L11, FYN, IL26, NOD1, PTK2, TNFSF4, CSF3R, CXCL12, TLR3, TNFRSF9, LILRB5, SERPING1, IL22RA2, IKZF2, EGR2, PECAM1, IL32, TOLLIP, TAGAP, ATM, GBP5, PIGR, SELE, CD74, TAP1, SLAMF7, STAT4, AHR, CD8A, IFI16, LILRB2, KLRK1, VTN, IL16, SPP1, KLRC3, IL12A, ATG10, CD4, TP53, CTSS, IL9, IFNAR2, HLA-DOB, CTSC, FCER1G, SH2D1A, TRAF2, EBI3, SLC2A1, TNFRSF4, RAF1, IRAK4, ITLN2, CD276, CCL18, C6, IFIT2, PTGS2, KLRB1, NLRP3, BID, SMAD5, IL12RB1, IFNB1, IL22, RELA, MRC1, TLR5, HLA-DMA, C8B, CD48, IL2RB, PDGFRB, CCL8, SLAMF6, ICAM3, DEFB1, C1R, NOTCH2, BATF3, IFNL1, IL18RAP, CFH, IRF3, CCL26, CD2, ARHGDIB, MSR1, LCP2, CLEC6A, PDCD1LG2, SRC, TRAF4, XCL1, IL33R, CFD, C5, SIGIRR, CXCL2, SELL, JAK3, CCR1, AIRE, CX3CR1, TRAF6, CASP10, IL2RG, PRF1, CD59, NFKB2, IL1B, LILRB3, PLAAT4, TLR7, TNFAIP6, CLEC5A, RAG2, STAT5B, ABCB1, CD1A, TCF7, CCL23, CXCR2, TLR9, CEACAM1, IL23A, ITLN1, C4BPA, IRGM, MAF, HLA-DQA1, GNLY, CISH, CD40, RAG1, TBK1, IRF8, VCAM1, MAPK11, ATG5, ICAM1, TLR8, CCR5, IL27, LIF, SYK, SOCS1, IL2RA, CR2, TNFSF13B, PTPN6, TBX21, RUNX1, LGALS3, ZBTB16, TYK2, C1S, CX3CL1, HAMP, CTNNB1, CD24, CYBB, IFNA2, IRF5, IL10RA, C2, IL23R, MME, PDCD1, IKBKE, CRADD, B3GAT1, CARD9, ARG1, TNFSF10, TRAF1, CCL4, LILRA6, FOXP3, ITGA6, NFKBIZ, MAPK14, LILRA2, CD86, LILRA1, IL21, CXCR4, CD79A, CD82, KLRF2, CD163, CDKN1A, CCR8, TGFB1, CCL15, PSMB7, IFNL2, RELB, IKZF3, CMKLR1, EGR1, IL21R, KIR3DL1, IL12B, TIRAP, NFATC1, TRAF5, ITGA4, CASP2, ICAM5, CD22, CASP8, PSMB5, IL6ST, PSMC2, CCL2, HLA-A, IL13RA1, TAL1, HLA-DRB1, CD7, CCRL2, IL1R2, IDO1, ITGA5, TICAM1, ICOSLG, ICOS, TRAF3, GPI, IL4R, CCL20, CXCR1, ATG16L1, C8G, CD58, CXCL11, CD44, IL1R1, BTK, PAX5, ARG2, ITGAM, GZMA, JAK1, B2M, MARCO, CD274, FCGR2A, HAVCR2, CD14, CIITA, FCER1A, C3, CD40LG, DEFB103A, CCL3, C9, KCNJ2, FAS, LEF1, CD80, HLA-DMB, POU2F2, CXCL9, IL7, ITGA2B, CR1, CD1D, MYD88, SMAD3, IL19, CD34, RORC, LILRA4, PLAU, IL18R1, MCL1, GP1BB, MR1, TNFRSF13C, MASP1, HFE, LITAF, IL6, PSMB8, BLNK, ITGB2, NT5E, KLRG1, PTPN2, C1QBP, GZMB, ITGAE, NOTCH1, CCL22, CTSG, TAPBP, PPARG, ICAM4, IRAK1, NCAM1, BCL3, BATF, XCR1, CHUK, MAP4K4, ITGB1, CD3E, UBE2L3, NCR1, ATG12, TNFRSF8, IRF7, LTB4R2, CD28, STAT3, IL5, PSMB9, ICAM2, GATA3, TNFSF11, IL15, LAG3, STAT2, STAT6, CD160, CXCR3, IFNG, CD53, LAMP3, MUC1, C1QB, LTA, IFNGR1, IFNAR1, MAP4K2, CSF2, IRF1, TCF4, BST1, IFIH1, CD27, LY96, CEACAM6, LAIR1, PDGFB, GFI1, CD244, LTB4R, KLRG2, IKZF1, S100A9

Column: mmc12.xlsx-GSE147507_up-Geneid; mmc12.xlsx-GSE147507_up-Geneid_1
Caption: Supplementary table 2
Genes (358): LILRA6, CCL19, GLDN, GAB4, ZNF497, MAP2K6, GPR84, JAK3, HBA2, IFIH1, CCR1, RASGEF1C, TMEM154, PHF11, CETN1, SERPINA1, PCGF5, C19orf84, GNG5B, ZNF385A, ADA2, WAS, HERC6, ALDH3A1, TNIP3, LILRB2, AQP9, C4orf50, PILRA, CR1, MX2, FAM177B, OAS3, CSNK2B, ZNF599, BTBD19, IFITM2, TRIM22, TNFSF14, XAF1, APOBEC3A, SERF2, S100A8, ACTB, P2RY13, PI4K2B, RNASE2, MMP25, CSTA, SP140L, GTSF1, FCGR2A, SLAMF7, TAOK3, NT5C3A, PLEK, BCL3, ALPL, FCGR3B, IFITM3, PTK2B, SPI1, OAS1, SERPINB9, WIPF1, GCA, MPV17, DOK3, CASP4, CXCL16, LORICRIN, CXCL17, GPX2, SRGN, NOP10, DRD2, FLG2, PADI2, BCL2A1, RGL4, KRT72, LILRA5, SAMSN1, BIN2, FHL3, PLAC8, TNFSF10, LRFN3, RHOH, NME1, PATL1, SP140, HCK, IL1R2, PSME3, SYN1, STAT1, C6, TRIM38, TCN1, FPR1, ZBP1, FCN1, SCP2D1, TFEC, DCDC2C, CACNA1A, EVI2A, DNAAF1, KCNJ2, FLG, SAMD9L, TMEM71, ALPK1, IRF2, GAPT, MNDA, CHI3L2, GPR65, C7orf25, CLEC7A, LAMP3, IL27, DMBT1, ARHGDIB, CTSE, S100A12, SCGB1A1, GBP1, FAM8A1, IL1RN, P2RY14, ARRB2, JUND, IL1A, TLR1, SELL, IGSF6, MROH2B, MIER1, GBP4, CASP5, HESX1, CLEC12A, PLAAT2, FGL2, USB1, BCL2L14, REPS2, GCH1, SUCNR1, ARLN, CLEC4E, TLE4, CA12, STRN4, C5AR1, STAP1, TNFAIP6, USP15, IL17C, ARSL, ANKRD22, KRT81, NXPE1, ZDHHC19, CLC, CYP7B1, OTX1, TASL, TYROBP, OLR1, CCL7, TREML4, SIGLEC14, RGS18, FFAR2, SLC5A7, ISG15, EVI2B, RIGI, CBX4, GNG2, DDX60, MX1, CD53, CYSTM1, LCN2, CRYAB, CCL8, PTMS, SMAP2, CEACAM3, EPSTI1, F5, IFIT3, ZC3HAV1, RSAD2, LMNB1, ACSL1, POU2AF1, RNF149, H2BC4, SULT1B1, BBS1, ALOX5AP, HLA-DQA1, HBA1, TPSB2, OLIG1, MUC5AC, CLEC4D, NFKBID, ADGRE1, IFIT5, ARL5B, TRIR, C3AR1, KLHL33, PSTPIP2, UBE2L6, GBP5, CMC2, NCF4, FDCSP, FCGR1A, GLRX, PGLYRP1, TAFA2, CACNA1E, IFI44, CCDC38, S100P, IFIT2, HLA-A, H2BC21, PSENEN, ACOD1, HERC5, TNF, IFITM1, RNF19B, NBN, CLEC4A, LCE1C, CERS6, EIF2AK2, KPRP, SLC26A8, S100A9, ANXA2R, CD74, ATP5MF, TPP1, IDO1, IFIT1, GMFG, GNG5, LST1, IFI6, VWA7, PFN1, NMI, KLHDC7B, C1QC, CYP19A1, TREM1, CLDN2, AIM2, PIM2, RAB4B, RPH3A, YPEL3, MCTP2, CD69, TRIM21, LTF, STAT4, RTP4, OAS2, HS3ST3A1, RIPOR2, UCP2, VSIG10L, SIRPB1, IL2RG, LGALS9, CLEC12B, SPTLC2, FCER1G, DAPP1, CFL1, SP110, IRF7, EOMES, CCL2, BST1, FGR, CSF2RB, FYB1, LPAR6, CDA, RAB8B, CEACAM6, HSH2D, TPSAB1, CRISP3, TNFSF13B, APBB1IP, RBP4, PIK3AP1, HLA-DRB5, GBP3, BASP1, SH3BGRL3, HAMP, PKLR, CEACAM1, PAQR9, MXD1, CCL11, MGAM, PLBD1, LCP1, H2AC6, BLOC1S1, MMP8, CHI3L1, SLC39A8, CXCL10, CPA5, LCP2, CSF3R, IFI44L, CHIT1, CTF1, LRRC74A, VAX1, LY96, S100A11, RASGEF1B, CPLX2, CCDC71L, PELI1, SAMD9, H4C8, OASL, CNTN2, HCAR1, SHFL, CARD16, CDHR5, GPR141, CD38, CYBB, SPATA16, COXFA4L3, DDX60L

Column: mmc12.xlsx-GSE147507_up-GeneSymbol
Caption: Supplementary table 2
Genes (368): CMC2, ALDH3A1, CEACAM1, GPR65, SLC39A8, RASGEF1B, KCNJ2, S100P, SULT1B1, CBX4, ACOD1, ALOX5AP, ZC3HAV1, IFI44L, CCDC38, FGR, BTBD19, IFITM3, OASL, GNG5B, COXFA4L3, EPSTI1, S100A9, CSNK2B, TRIR, S100A11, RGS18, ZNF497, FHL3, HLA-DQA1, H2BC21, CD74, MUC5AC, ALPK1, TRIM21, PKLR, ANXA2R, PIK3AP1, RSAD2, PTMS, CCL18, PGLYRP1, SIGLEC14, RAB8B, CD38, BASP1, BLOC1S1, CCL19, PCGF5, TYROBP, RGL4, CLEC12A, BCL2L14, TNFSF13B, S100A8, C1QC, TLE4, EOMES, FCER1G, PADI2, VWA7, TPP1, LY96, SIGLEC5, C4orf50, GAB4, LRRC74A, CCL3L1, LCP1, IFIT1, GBP5, HCK, MROH2B, SP140L, GPX2, PATL1, JUND, SLC26A8, SERPINA1, CLDN2, TNFSF14, LCN2, ISG15, IFIT5, DMBT1, BCL2A1, GTSF1, APOBEC3A, CCL11, CETN1, LAMP3, CASP4, SPI1, MIER1, CCL4L1, CLEC4A, GPR84, C5AR1, SIRPB1, BCL3, PAQR9, HLA-DRB5, LILRB2, GLRX, MGAM, ALPL, MNDA, PELI1, FCGR2C, GAPT, KRT72, PHF11, MARCKS, ACTB, ARL5B, ADA2, ZNF385A, C7orf25, GPR141, PI4K2B, SLAMF7, SH3BGRL3, MMP8, JAK3, TPSAB1, TRIM22, IFIH1, CTF1, DDX60, DDX60L, RNF149, HERC5, TNIP3, HAMP, EVI2B, BBS1, VAX1, CTSE, KLHDC7B, OAS1, FGL2, CSF2RB, TMEM154, CFL1, FCGR1A, GLDN, EVI2A, NT5C3A, IFITM1, TRIM38, SRGN, ADGRE1, CLEC4D, CXCL17, HLA-A, KPRP, SCGB1A1, TIMM23, IFI6, CCL3L3, FLG2, P2RY13, PTK2B, CLEC12B, YPEL3, IL1A, CRISP3, ATP5MF, SUCNR1, LRFN3, CXCL16, SMAP2, CHI3L1, ARSL, IL1R2, GMFG, SELL, P2RY14, TCN1, HS3ST3A1, XAF1, FLG, CCDC71L, IL2RG, MMP25, IRF7, FCAR, ANKRD22, FFAR2, CHI3L2, NMI, CCL7, WIPF1, HERC6, LGALS9, FAM177B, IFI44, SPTLC2, FDCSP, MXD1, UCP2, OAS2, TNFAIP6, ACSL1, DNAAF1, CLEC4E, STRN4, USP15, ARRB2, GBP3, HCAR1, CHIT1, ARLN, FCGR2A, WAS, STAP1, CACNA1A, CCL8, PLAAT2, FAM8A1, CPA5, RAB4B, IRF2, GBP4, IL27, CDA, PLBD1, CERS6, C6, GNG2, FCN1, TLR1, IL17C, SERF2, GCA, GNG5, SAMSN1, LILRA6, RNF19B, TPSB2, LTF, LILRA5, ARHGDIB, RBP4, CRYAB, TNF, KRT81, CCL4, MX2, BIN2, FCGR3B, ZDHHC19, PILRA, RNASE2, CCL4L2, FYB1, CA12, LPAR6, RHOH, ZBP1, KLHL33, CYBB, LCP2, CD69, TASL, GBP1, LST1, TAOK3, CCR1, CLC, CXCL10, CASP5, SP140, CSF3R, ZNF599, EIF2AK2, NME1, CEACAM6, TREM1, HBA2, LCE1C, AQP9, C3AR1, OAS3, CYSTM1, SYN1, POU2AF1, PLAC8, DAPP1, IFIT2, CLEC7A, S100A12, FPR1, SLC5A7, CPLX2, DOK3, STAT1, IDO1, DCDC2C, NFKBID, PLEK, PSME3, CR1, SERPINB9, OLIG1, IFITM2, MAP2K6, C19orf84, CD53, IFIT3, CCL2, HESX1, PSTPIP2, NOP10, PFN1, PIM2, RASGEF1C, HSH2D, SAMD9, AIM2, OLR1, CNTN2, PSENEN, IL1RN, MCTP2, TNFSF10, F8A1, HBA1, VSIG10L, RTP4, TAFA2, SPATA16, TFEC, F5, GCH1, NXPE1, APBB1IP, SP110, USB1, BST1, CYP19A1, DRD2, IGSF6, RIGI, CSTA, NBN, TREML4, TMEM71, CARD16, MX1, LMNB1, H4C8, SCP2D1, MPV17, UBE2L6, SHFL, SAMD9L, OTX1, NCF4, CYP7B1, CEACAM3, RPH3A, REPS2, CACNA1E, STAT4, RIPOR2, H2AC6, CDHR5

Column: mmc12.xlsx-GSE147507_down-Geneid; mmc12.xlsx-GSE147507_down-Geneid_1
Caption: Supplementary table 2
Genes (497): PRDX2, GALNT18, QSOX1, RPL41, EEF1A1, KCTD20, SLC25A25, CYP3A5, SRSF5, HIF3A, NEBL, TNFAIP1, CD34, GJA4, SPG7, MYO9B, RASSF1, USP36, RALBP1, MOAP1, GADD45G, RAPGEF1, EHMT1, RANGAP1, ENO2, VPS13D, EOLA2, HERPUD1, CHMP1A, TRAF4, SH3PXD2A, AIP, ATOSB, ITPR3, PRX, TUBB4B, CFAP36, NOTCH4, CTR9, TACC1, PPP1R13B, UROD, ZCCHC24, INPP5K, PDE2A, RBFOX2, ROBO3, FUT1, SMAD7, HACL2, BLCAP, TRAK2, DTX4, TSPAN18, ASB1, USP19, SNRPA1, CD2BP2, BCL2L2, RGS12, UBXN1, TBC1D2B, SLC38A5, RARRES2, TECPR1, NME3, KLHDC3, DUSP1, JADE1, IER3, KDM1A, HDHD5, MPHOSPH10, MAPKAPK2, CDC37, PEX5, STC1, SFN, RPSA, PPP1R16B, RPRD1A, OTUD3, SLC25A36, ITPR1, PGF, SLC66A2, NOP56, MFNG, STAT5A, SLC9A1, ACTR1B, PSMC1, ARRDC2, ODC1, ADNP2, RNMT, CDK9, GAS6, AFDN, ROBO4, HDAC7, NT5DC2, COL12A1, ZC3H7A, MAFG, CLDN5, EPN2, KANK2, EIF2B4, PPP1R14B, MTLN, ATG4B, PPP1R3C, RND1, GRB10, ZSWIM8, SGSM3, EPAS1, C12orf57, SIN3B, FBXW5, SNAI1, CENATAC, MGLL, SLC25A4, MBIP, METTL3, ZNF106, LETM1, CDK4, TMBIM1, GADD45B, GMPS, NES, STARD9, TIMP3, HCFC1R1, ADCY4, ATRX, LUZP1, RPS28, TCF25, MCAM, ATP6V0A2, ADAM15, DIPK2B, SPRED1, RPL21, ZMYM2, RCAN1, CIB1, NFATC4, ITPKC, SLC25A3, CKB, CTTN, DDX39A, GGA1, MFGE8, EDC3, ULK3, CANT1, MPRIP, FES, PDK4, TUBA1C, FAM20B, RXRB, IFT43, SIRAL2, ABTB1, ATF6B, STARD10, ZFAND2B, FBXO31, PSMC5, DPH1, ENG, UBE2J2, PRKAB1, SULT1A1, DST, CTCF, MRPL11, SGSM2, BCAR1, PHC2, MAP3K6, LMNA, ILRUN, APH1A, EGR1, ME3, ZC3H11A, DES, TATDN2, MYCT1, LRRC47, GADD45A, FZD4, NR4A1, CREBZF, JUN, MMP1, AGAP3, PHLDB1, DAPK3, ITPA, ZBTB44, TPRG1L, FOS, PLXNA2, ACVRL1, BRD9, TEX264, TSPAN4, SH3PXD2B, PPIG, PBXIP1, MAF1, THAP2, KIAA0930, CAVIN1, RASA3, EGFL7, TRPC4AP, KAT2A, RRP7A, PHF13, TMEM51, MYO1D, RSAD1, MCF2L, DDX42, TSSC4, TBCD, FIBP, GOLGA8A, CCN5, PRKAR2A, LRRC32, MICAL1, PYCR2, UTP6, LBH, DDX5, NAA10, LZTR1, ITM2A, ABLIM3, TBC1D9, SIDT2, CCND1, ST6GALNAC6, RPL3, PRMT1, NOL8, GUCD1, FOSB, SYNE1, F2RL3, PAN2, CUL1, PXDC1, STARD3, TANC1, AKAP17A, CTDSP2, NDRG2, ENTPD6, HMGXB3, TUBA4A, EPHB4, CNTROB, H2AJ, FBH1, PLEKHM1, ISG20L2, GAK, BCOR, ATAD3B, MCM7, ZNF160, DOCK6, MRTFA, THOC6, YJU2B, VPS37B, NCALD, CYTH1, INTS10, CFAP20, SLC39A7, TXNDC11, CCN2, IER2, TSC1, GFOD1, NAP1L4, HMGN3, NFATC2, UPP1, PODXL, WDR37, CCNL2, SEPHS1, DPH7, XAB2, S100A13, TPCN1, NRBP1, GNL2, PTGIS, CIRBP, MARCHF2, PIEZO1, FBXW4, PDXK, ADGRD1, LRIG1, MOB2, NDST1, GNL1, TMEM208, GOLGA2, PIAS3, SSH1, TUBA1A, VWF, TUBA1B, WBP1L, SEMA4C, LDB1, TNS1, SMTN, ACO2, MAP4, ANKZF1, SQSTM1, ERCC1, NAB2, B4GALT3, CHFR, TCERG1, CSPG4, MRPL55, SFRP2, GCHFR, SARS1, BCR, RAPGEF3, IDH2, SPHK1, USP40, KCNK3, SREK1, AMFR, AEN, PCDH12, CBX7, RPL13, MZT2B, NELFE, ARFRP1, PCID2, MMP14, ITPKB, GMPPA, NR1D2, MEIS1, BCAT1, RPS3A, SLC25A44, QARS1, SMPD4, XRCC6, MTURN, SPRYD3, PLEKHM2, ENTR1, CRY2, CCT8, ARHGEF7, NLRP1, NOC2L, ERRFI1, HSPA8, PSMD2, MUL1, PDGFRB, OSBPL5, KCTD10, STK38, PCDH1, HMOX1, TPD52L2, AHNAK, GGA2, NPIPB5, LMBR1L, PI4K2A, MFAP1, ZDHHC7, C2CD2, RPS5, INMT, ZC3H7B, WDR74, DLST, PXDN, BAG3, ZNF451, TBX2, PSMD6, MADD, PRELID1, EFNB1, MLXIP, NDRG1, KIF3B, CTPS1, NUMA1, CDKN2AIP, DNAJC7, ARHGEF15, PER1, ADGRE5, TTC7A, ARHGAP10, SPARCL1, SERTAD1, NCAPH2, ARAP3, RASL12, NOAZFP, TSPYL2, INTS11, MYL9, URB1, CDK5RAP3, CD320, TAF1, BAP1, FARP1, RRAD, BSDC1, PLPP3, PWP2, RANBP10, SKIC2, ISYNA1, MAFF, REX1BD, DLL1, SIVA1, RPS6KA2, HMCES, TMEM255B, PTCD3, PIK3IP1, PLXND1, RALGDS, TRAK1, TBC1D9B, S100A2, ZBTB5, ANGPTL2, TSR1, KLF11, SELENBP1, RAF1, SNX11, AQP1, ENDOD1, RPLP0, GRPEL2, P4HB, MAT2A, CYP1A1, GATA2, SASH1, EXOSC7, SEMA3F, FAM32A, PPP6R2, TRIP10, SERPINB6, GLT8D1, ADAMTS2, DPP7, TAGLN, SGIP1, TGFBR2, SLK, CC2D1B, DNMT1, VPS28

Column: mmc12.xlsx-GSE147507_down-GeneSymbol
Caption: Supplementary table 2
Genes (495): CIB1, RASA3, APH1A, MICAL1, SLC25A4, EHMT1, FARP1, DST, CCND1, PPP1R13B, IFT43, ENG, AGAP3, PPP1R14B, TSC1, NFATC4, ARHGEF15, PHF13, PDE2A, ISYNA1, ATRX, CCN2, MOB2, RPL13, NRBP1, MYCT1, TUBA1C, TRAF4, SLK, HDAC7, FBXW5, ARFRP1, RPL41, BCL2L2, PIAS3, ROBO4, ABLIM3, BRD9, TMEM51, IDH2, MAT2A, BLCAP, ZC3H7A, PYCR2, RANBP10, TBX2, C2CD2, SEMA4C, METTL3, TRAK1, TRAK2, DPP7, SLC25A36, LDB1, MFAP1, MADD, JADE1, BCOR, CHFR, SH3PXD2A, CFAP20, EFNB1, GATA2, MPHOSPH10, TACC1, TCERG1, PLXNA2, GSTT1, SGIP1, BCR, RPSA, WDR37, SIVA1, CHMP1A, SLC25A25, PRELID1, RND1, RASSF1, PDGFRB, CTPS1, USP19, GNL1, RPL21, ITPKB, NR1D2, MRTFA, REX1BD, ITPR1, GOLGA8A, JUN, CDKN2AIP, AEN, PCID2, PSMD2, AFDN, MAPKAPK2, GRB10, NAB2, SNRPA1, TCF25, MCAM, ADGRD1, ST6GALNAC6, ATF6B, ATG4B, DOCK6, BSDC1, ITPR3, UPP1, RBFOX2, NOAZFP, CYP3A5, TBC1D2B, MAP4, TBC1D9, BAG3, GGA2, HERPUD1, PPP1R3C, TATDN2, PLXND1, RNMT, ZC3H11A, ARHGEF7, DIPK2B, PCDH1, ABTB1, ATAD3B, RAF1, KCTD20, WDR74, SELENBP1, ATP6V0A2, STAT5A, ZFAND2B, LZTR1, QSOX1, CSPG4, NME3, SMPD4, SIDT2, PRKAB1, RPS28, MPRIP, PSMC5, KLF11, FBXO31, BCAT1, NOL8, SSH1, RRAD, TUBA1A, PPP1R16B, ADAMTS2, ZCCHC24, ITM2A, VPS28, PHC2, TNFAIP1, CTDSP2, B4GALT3, URB1, GMPS, TRPC4AP, CDK4, ZC3H7B, VPS13D, SH3PXD2B, SPARCL1, CCN5, SASH1, PLEKHM2, FOS, THOC6, VWF, SERPINB6, KANK2, GAK, SPRYD3, H2AJ, FZD4, IER3, EIF2B4, DNAJC7, SYNE1, NR4A1, RANGAP1, OTUD3, CUL1, SMAD7, LRRC32, DDX42, INTS10, SIRAL2, ME3, LMNA, SPHK1, S100A13, USP36, CCNL2, SEMA3F, CKB, GADD45B, GAS6, FBH1, PIEZO1, AKAP17A, ATOSB, ZBTB5, SIN3B, NDST1, FAM20B, NAA10, ENTR1, ZNF160, PDK4, NLRP1, TUBA4A, SEPHS1, RPS3A, ISG20L2, ADAM15, MUL1, DDX39A, DLL1, UTP6, HMOX1, LRIG1, SFRP2, UBXN1, ZMYM2, VPS37B, SMTN, CREBZF, HMCES, MFGE8, PSMC1, THAP2, CNTROB, GOLGA2, ARHGAP10, MMP14, TRIP10, GLT8D1, CD2BP2, MRPL11, ROBO3, C12orf57, MTURN, F2RL3, SRSF5, CTR9, TIMP3, RAPGEF3, PCDH12, TAF1, SGSM3, SKIC2, MAFF, CRY2, FAM32A, NUMA1, KAT2A, NDRG2, AMFR, CTTN, PSMD6, CYTH1, RPS5, SQSTM1, SLC38A5, DES, CAVIN1, SNX11, AIP, ENDOD1, ENTPD6, MGLL, RPS6KA2, MTLN, LETM1, PPIG, BAP1, EPAS1, TSPAN4, MAF1, PER1, CDC37, OSBPL5, ERCC1, CD34, GRPEL2, ARRDC2, RALGDS, DUSP1, PLEKHM1, TEX264, ADNP2, ADCY4, RALBP1, SPRED1, SFN, FES, GNL2, HSPA8, GGA1, SLC66A2, TANC1, CFAP36, TXNDC11, CANT1, HACL2, YJU2B, CLDN5, PBXIP1, SLC25A3, PDXK, CDK9, RPL3, CCT8, NFATC2, SULT1A1, INMT, GCHFR, KLHDC3, CIRBP, SLC9A1, INPP5K, P4HB, TECPR1, HMGN3, CD320, S100A2, MRPL55, SREK1, NOTCH4, PEX5, ZNF106, TSR1, PLPP3, TMEM255B, PHLDB1, RGS12, ULK3, KIAA0930, ARAP3, GUCD1, FOSB, NELFE, USP40, MYO9B, NOC2L, KCTD10, STARD10, DDX5, AQP1, ANKZF1, KDM1A, CBX7, ZDHHC7, WBP1L, TUBB4B, PODXL, CENATAC, MZT2B, ZNF451, EEF1A1, ILRUN, MYO1D, RXRB, RRP7A, TMBIM1, MYL9, FUT1, HMGXB3, NCAPH2, TBC1D9B, DAPK3, SGSM2, FBXW4, PRDX2, HCFC1R1, STARD9, HDHD5, CDK5RAP3, MLXIP, INTS11, TSPAN18, XRCC6, ODC1, MBIP, PWP2, KIF3B, ZSWIM8, DPH7, ACO2, MCF2L, PRX, TGFBR2, TPRG1L, ERRFI1, TAGLN, GADD45G, EGFL7, TNS1, XAB2, HIF3A, NAP1L4, TTC7A, MAFG, EGR1, LMBR1L, SPG7, GMPPA, PTCD3, LBH, LUZP1, GFOD1, RPRD1A, COL12A1, MCM7, ENO2, DLST, SERTAD1, STC1, ACTR1B, ANGPTL2, MMP1, PAN2, STARD3, GADD45A, NDRG1, UROD, BCAR1, GJA4, MOAP1, TPCN1, CC2D1B, DPH1, SLC39A7, NPIPB5, ITPKC, ZBTB44, PTGIS, EDC3, PXDN, OTUD7B, NES, STK38, MAP3K6, TSSC4, TUBA1B, RARRES2, PRKAR2A, TPD52L2, UBE2J2, IER2, SLC25A44, NT5DC2, DTX4, TBCD, FIBP, NEBL, DNMT1, ASB1, RAPGEF1, MFNG, RASL12, PI4K2A, PIK3IP1, CYP1A1, EPHB4, MEIS1, NOP56, LRRC47, TSPYL2, ITPA, GALNT18, RPLP0, TMEM208, KCNK3, PGF, EXOSC7, SNAI1, PPP6R2, RCAN1, ACVRL1, PXDC1, EOLA2, CTCF, EPN2, PRMT1, AHNAK, RSAD1, NCALD

Column: mmc13.xlsx-gene_signature_of_GSE147507-GeneSymbol
Caption: Supplementary table 3
Genes (479): TBCD, CFL1, ZC3H11A, CARD16, DNMT1, FGL2, S100A9, SCGB1A1, CEACAM6, PSMC1, FIBP, CLC, BCL3, EIF2B4, DDX39A, WDR37, CCL4L1, KDM1A, RAB4B, THOC6, IFIT5, CDK5RAP3, SPG7, PRMT1, PYCR2, EIF2AK2, SELL, ZDHHC7, EPN2, NFKBID, CCL18, GNL2, KIF3B, OAS1, MFGE8, APH1A, ZBP1, LILRA5, BST1, MRPL11, IDH2, RNASE2, MAP3K6, GBP1, PCID2, RHOH, IFI6, ITPR1, CCT8, TGFBR2, NDST1, C3AR1, IDO1, NDRG1, MUL1, CTF1, PIEZO1, CIRBP, PRX, IFITM3, SLC9A1, RRP7A, CCL11, CSPG4, TSPYL2, TUBB4B, IL2RG, USP36, UTP6, RAF1, STAT5A, APOBEC3A, MBIP, SIGLEC5, SFRP2, GADD45A, PHC2, IFIH1, CC2D1B, SKIC2, AQP1, RBFOX2, CLEC7A, NOL8, GBP5, S100A11, ACVRL1, RBP4, FGR, ENG, TAF1, SIGLEC14, EEF1A1, RPS6KA2, ZC3HAV1, RPLP0, DRD2, ATF6B, URB1, CLEC4A, SEMA3F, MTURN, ITPR3, CCNL2, RPL13, ITPKB, GBP4, DPH7, MGAM, PGLYRP1, IL1RN, IFIT2, ARFRP1, CACNA1A, DOK3, S100P, NOP56, SFN, TUBA1B, JADE1, CCR1, EFNB1, IFITM2, CSNK2B, STK38, ARHGEF7, MMP25, CYP1A1, LDB1, LRRC32, DMBT1, SYN1, PIK3AP1, CDA, DDX5, ARRB2, ABLIM3, IFI44, MYO9B, SH3PXD2A, STAT1, CCL8, SNAI1, CKB, DUSP1, PDGFRB, PEX5, LUZP1, UBE2L6, TYROBP, RSAD2, OTUD7B, GAS6, SPI1, SLK, HMOX1, RPL21, CCL3L3, DNAJC7, SIDT2, TNF, ADCY4, MCM7, PPP1R16B, LTF, CEACAM3, RAPGEF1, GJA4, ERRFI1, PAN2, CYBB, PPP1R13B, HCK, MPHOSPH10, NAB2, C6, LETM1, OLR1, FOS, GADD45G, IFIT1, HSPA8, ACSL1, SNRPA1, BAP1, PTCD3, VPS28, SLC25A36, GGA1, IL17C, EPAS1, BCAT1, MMP8, PRELID1, PRKAR2A, CTDSP2, CUL1, WDR74, GPR84, CCL3L1, RPL3, CXCL10, CCND1, CTCF, FBXW5, TUBA1A, ISG15, HLA-DQA1, GRPEL2, EHMT1, GCA, NT5C3A, APBB1IP, CCL4, GAK, NES, OAS3, TTC7A, CPLX2, CTTN, CLDN5, SEMA4C, INMT, CCL7, METTL3, SRSF5, FLG2, GRB10, PSMD2, MX2, MNDA, OAS2, RANGAP1, PELI1, RASSF1, NELFE, SERTAD1, RPRD1A, CHI3L1, PLAC8, VPS13D, CHIT1, WAS, ITPA, TRIM22, NCALD, SIRPB1, CSF3R, IL1R2, SSH1, LMNA, DDX60, PODXL, MOAP1, MCTP2, HSH2D, BCL2L2, NFATC2, CCL19, PSMD6, STARD3, LY96, RPL41, RND1, PSME3, PLEK, BAG3, USP15, MMP14, RPSA, ODC1, NFATC4, UPP1, HIF3A, MADD, RIGI, JAK3, LMNB1, LCP1, UBE2J2, CHMP1A, CDC37, IRF2, GOLGA2, TRAF4, NDRG2, CASP4, NOC2L, ADAM15, FFAR2, INPP5K, TRAK1, PTK2B, CYTH1, EPHB4, MCAM, MYL9, NR4A1, CLEC4E, ERCC1, ULK3, CRISP3, GBP3, CD53, XRCC6, FBXO31, KLF11, LAMP3, IFITM1, CYP19A1, VPS37B, TLR1, TNFSF13B, MZT2B, ATG4B, XAB2, FOSB, P4HB, IFI44L, ISG20L2, TBX2, SLC25A4, CD34, EOMES, EGFL7, CTR9, OASL, AIP, MAPKAPK2, BCAR1, AIM2, ZSWIM8, CIB1, TSR1, SERPINA1, CHFR, EXOSC7, PDK4, BIN2, LCP2, TNFAIP6, CYSTM1, ZNF106, IFT43, RPS5, S100A2, TRIM38, ZFAND2B, SQSTM1, HDAC7, CXCL16, GATA2, SLC25A44, RPS28, FCN1, IER3, RAB8B, CXCL17, DLL1, FCGR2A, LBH, GGA2, SASH1, FES, STAT4, JUN, NCAPH2, HERC5, CASP5, FPR1, BCR, ABTB1, CD2BP2, MRPL55, SPHK1, IFIT3, HLA-DRB5, TRAK2, MEIS1, FZD4, PLXND1, EDC3, SH3PXD2B, DPH1, CLEC12A, S100A12, RARRES2, RTP4, CCL2, HLA-A, ROBO3, PWP2, FBXW4, ROBO4, TNS1, CD74, DST, ENTPD6, VWF, HAMP, FCGR3B, IL27, PSMC5, CDK4, C5AR1, ZNF451, HERPUD1, PIAS3, KANK2, GMFG, CSF2RB, TCN1, SRGN, USP19, NMI, MX1, TUBA4A, PLXNA2, STC1, NUMA1, RPS3A, IRF7, RAPGEF3, XAF1, ENO2, KCNK3, PDE2A, DDX42, LGALS9, CYP3A5, SMAD7, TSC1, NOTCH4, PRKAB1, FCER1G, PRDX2, CR1, ATAD3B, NAA10, ATRX, EGR1, PADI2, CLEC4D, AEN, KAT2A, SUCNR1, LILRB2, UBXN1, GADD45B, IER2, FCGR1A, STAP1, CDK9, DAPK3, ATP6V0A2, DLST, TNFSF14, TRIM21, SGSM3, INTS10, CD38, CEACAM1, RNMT, PTGIS, PGF, TMBIM1, S100A8, TUBA1C, MAP2K6, IL1A, C1QC, SPRED1, GCH1, CACNA1E, PER1, TIMP3, LCN2, PIM2, ARHGDIB

Column: mmc18.xlsx-gene_signature_of_GSE147507-Node1
Caption: Supplementary table 8
Genes (168): EBI3, NOTCH2, IL17F, CD9, NOTCH1, S100A8, C6, CCL22, CDH5, CXCR1, ITLN2, CFI, IL13RA1, IL2, CD22, LITAF, ARHGDIB, CCL23, MAPK14, CD79A, CX3CR1, TRAF2, ITGAL, LILRB3, S100A9, CCR6, HLA-B, TIRAP, CMKLR1, IRF3, CXCR4, AHR, TNFSF13B, IL5, FCER1G, IL18RAP, LAG3, TLR1, IFNAR2, SLAMF7, IL23R, IL1B, HLA-DOB, CD3E, BCL10, ZBTB16, STAT3, ATM, IKZF1, CASP1, MRC1, CXCL11, IL3, CXCR6, THY1, IL18R1, LCP2, NFKBIZ, CCL26, IL4R, EGR2, LILRA2, TGFBR1, BCL3, MAP4K1, CLEC5A, CHUK, LTB4R, LEF1, IFITM1, LTBR, CXCR2, IL1R1, CXCL12, ATG10, BTK, NFIL3, TNFRSF10C, IL2RG, CCL19, IL9, MAF, CCL7, CCND3, TCF7, CCL8, CD53, IL22RA2, TNFSF15, TAGAP, CSF2, CD82, CD96, SH2D1A, C8A, NFKBIA, CDKN1A, TNFSF8, CEBPB, LY96, SOCS3, CX3CL1, TLR5, PLAU, TLR8, IFNGR1, SLAMF6, MBL2, IFNL1, TLR2, TLR9, C8B, CD48, BST1, ZAP70, TAP1, CTNNB1, ITGAM, TNFRSF8, MCL1, IL21R, KLRF2, IL4, HLA-A, PDCD2, MYD88, JAK2, TNFRSF13B, PTAFR, FCGR2A, CTSS, IRAK4, CSF2RB, TRAF6, B2M, GP1BB, MAP4K4, DEFB103B, TLR4, CSF3R, CD2, CD6, EDNRB, CCR1, CR1, TAPBP, TNFRSF1B, ITGB2, IFNAR1, KCNJ2, CD24, IL19, JAK3, IL1RN, TBK1, CASP10, IL12A, CD164, SELL, C7, PDCD1LG2, CD274, TNFRSF13C, TNFRSF14, TGFB1, TBX21, CCL16, CD46

Column: mmc16.xlsx-gene_signature_of_CRA002390-GeneSymbol
Caption: Supplementary table 6
Genes (369): MZB1, BIRC5, VSIG4, RNASE6, TMT1A, SLFN11, PRELID1, BTK, KIR3DL1, DYNLL1, CLEC12B, RUNX3, CD40LG, BACE1, CD6, CH25H, CARD11, MERTK, PARD6B, C2, ATP6V0A1, CTSA, PTCH1, UNC13B, ITGA1, DUSP3, GNS, KIF3A, IRF5, FN1, PSMB2, DHCR24, DOCK1, PGLYRP1, SERPINB8, NOL3, DNAJC13, TIMP2, C8G, CTSL, FCN1, GLB1, TNFRSF10C, FEZ1, SOCS6, FCGR3A, HLA-DQA2, SDC4, YES1, PNP, PPP2R2B, MILR1, EXOSC6, LRFN3, ABCD1, IGLL5, C1QB, RNF135, GAA, IL10, CAV1, CD1A, SDC1, HLX, EPS8, PLA2G7, LGALS9B, CD38, PKM, COL6A3, MTCH2, MAF, MMP14, S100A9, EIF4G1, AUTS2, F5, VLDLR, GAPDH, LHFPL2, SIGLEC9, JAG1, PSEN2, CXCL10, CTSZ, TIMP4, YWHAE, WNT11, CXCR2, JAK2, FUCA2, CD2, SERPINB10, TOR4A, CST7, RASAL3, TNFSF10, ARSB, CCL28, BMF, GPR84, IFNGR1, CLCF1, GM2A, AGPAT2, LTA4H, TSPAN2, CCL5, CYP1B1, EXOSC4, NTRK1, TBX21, ALOX15, TOP2A, CLC, DERA, ARHGAP33, PGM2, COMMD9, PRKCQ, IL1R2, TSPO, ZFPM1, EGR3, GNAL, WNT7A, PCSK9, GATA2, CD34, CD36, A2M, NLRC4, IRF8, RAB44, SEMA4C, RPS6KA5, IDH1, CD180, GGH, CSTB, RNASE3, ERBB2, KNDC1, FZD5, MGST1, ITGAM, NHERF1, STAB1, AURKA, EBI3, OTOF, HVCN1, CCL3L1, SYK, XCL1, CABP4, GYG1, KIT, LTBR, APP, GZMM, C3AR1, CTSB, IGF1, CCR2, MAP2K6, IFNG, ENPP3, KIR2DL1, CYFIP1, CREG1, TBC1D10C, LGALS3, GZMB, FES, FTL, TMEM106A, HK3, GPX1, PLXNA4, CDK5, ERMAP, ZEB1, CCL4, MGST2, GLI3, ANXA2, PLEKHN1, OSM, YWHAG, WFDC1, FLT1, CLEC4D, LDLR, MX1, PPARG, NTSR1, SNAPIN, EFNA5, SIGLEC16, HEXB, OAS1, FABP5, CYP19A1, CTSH, CCR9, CALCRL, CD86, HMOX1, GAS6, CD33, SIGLEC11, MELK, HTRA1, CD3E, TIMP1, ADAM9, LILRB4, LTF, JUP, LGALS1, ANXA5, GPNMB, RNASE2, ALDH3B1, ANK3, DRAXIN, CYBB, APBB1, BATF2, RNASE1, SPHK1, PRDX3, PLXNA3, NTN1, TOX, IL17RA, FGD2, ZNF365, CLEC12A, C1QC, HAVCR2, PLSCR1, OAS3, RBFOX2, PTPRO, AJAP1, TRPM2, LPL, HLA-DQB1, SOX13, NOG, ENO1, FGD4, ARHGEF11, STAT4, GADD45G, ASPH, SCIMP, NCR3, NCR1, MYBL2, ARPC1B, NLRP3, CAPN3, SKAP1, ITGB2, NTN4, KIR2DS4, HMGB3, EPHB1, SEMA5A, C5, PSMA6, SAMSN1, PLD3, CD1D, CCR1, CTNNA1, TIPE2, CFP, HP, CD200R1, C1QA, AKT3, MYO10, DNASE1L1, ITM2A, PER1, KIR2DL3, KIF5C, LAMA2, IL2RB, PBK, PHLDB2, ADAM22, MAN2B1, GPER1, E2F1, HLA-DQB2, UST, SERPING1, CDHR1, TYRO3, PLK1, LGR6, DOK4, TMIGD2, P2RY1, PSMB7, P2RX7, GATA3, HGF, GPR171, CTSD, BCL11B, IRAK3, WNT1, SLC16A8, DDIT4, DLC1, IGFBP2, TNRC6C, IL18, SFTPD, P2RX4, GRN, SH3RF1, AIMP2, MAP1B, PADI2, RORA, SORT1, S100A8, GCNT1, RENBP, RBX1, ACOX2, IL7R, ETS1, RHOBTB3, TXNDC5, ACTB, CAT, SIAH2, SLC2A5, PYCARD, SH2D1B, ITSN1, NPC2, MYD88, GPR68, NET1, KCNMA1, PTPRS, NEO1, PRDX1, OAS2, EXO1, ZAP70, SPON2, SMAD7, PRF1, LDHA, SYN2, NFATC2, SERPINB1, CD247, ARK2C
